Paper: PMC12876700
Gene lists read by software from the paper's tables and supplementary files (Rummagene). Names were converted to human gene symbols, whatever the organism studied; row order is not kept.

Column: mmc1.docx-4-Primer_name; mmc3.docx-0-Primer_name
Genes (20): APOE ACSL3 ACSL1 ELOVL3 GPX4 ELOVL5 PLA2G4A SREBF1 GDNF FABP5 ELOVL2 ANXA2 CYP2E1 NGF LRG1 BDNF MT-CO1 ACSL4 IGF1 NTF4
